Gene lists read by software from the paper's tables and supplementary files (Rummagene). Names were converted to human gene symbols, whatever the organism studied; row order is not kept.

Genes (52): SND1, PTPRD, GBE1, HERC1, LRRN2, MAPT, FOXO3, ANP32B, HAUS4, ORC5, EPHA3, MEF2C, C1QL1, UBR3, NLK, JAKMIP1, PLEKHM3, CREB1, POFUT1, EIF4E3, PICALM, TECR, EIPR1, MAPK3, WSCD2, PRKN, AKAP6, ADCY2, PTPRK, PEBP4, AKAP10, VRK2, CTSF, HPF1, FOXO6, PTPRF, TNPO1, DPYD, CSMD2, UBL7, ZNF462, GPM6A, PPP1CB, EPC1, XPO1, SLC6A13, LSAMP, CDH12, CCSER1, MCL1, NGEF, PTPRG
Column: 41562_2022_Article_1359.nxml--Gene_symbol
Caption: B. Seventy ‘sentinel’ SNPs (after two rounds of linkage disequilibrium (LD) pruning, first at r**2**  Genomic loci and sentinel SNPs significantly associated with beat synchronization in the primary GWASVRK2GPM6AGBE1FOXO6MAPK3DPYDFOXO3MAPTSND1SLC6A13CDH12MIRLET7BHGPLEKHM3ANP32BWSCD2MCL1HAUS4PPP1CBC1QL1CSMD2EIF4E3C4orf27LRRN2AKAP10NLKPOFUT1MEF2CPTPRFADCY2AKAP6ZNF462JAKMIP1CTSFTECREPHA3UBL7EPC1CCSER1CREB1PICALMTSSC1PEBP4NGEFORC5PTPRDPTPRKUBR3XPO1TNPO1PTPRGHERC1PARK2LSAMP

Genes (28): PTPRD, NGEF, DPYD, FOXO6, CCSER1, JAKMIP1, PTPRK, ADCY2, LSAMP, ORC5, PLEKHM3, TNPO1, PICALM, CSMD2, ZNF462, EIPR1, GBE1, FOXO3, MEF2C, EPC1, CDH12, EPHA3, PEBP4, AKAP6, GPM6A, PTPRG, NLK, WSCD2
Column: 41562_2022_1359_MOESM3_ESM.xlsx-Supplementary_Table_2-Unnamed_14; 41562_2022_1359_MOESM3_ESM.xlsx-Supplementary_Table_16-Unnamed_14
Caption: We then validated self-reported beat synchronization phenotype (N = **1**)  Supplementary Tables 1–19

Genes (125): GDPD3, CCS, RBFOX1, RBM4, SYAP1, DCTPP1, MVK, KCTD13, HEMGN, PTGR3, PICALM, UBR3, NSF, FANCB, TCF7L2, HORMAD1, VRK2, DPYD, KIAA0825, KDM5A, ILF3, GJC1, LRRC4C, CREB1, MRPL11, C1orf54, KDM4A, WNT3, ZIC4, ZBTB38, TBX6, TECR, SEPTIN1, ZDHHC24, CLCN3, HAUS4, RBM4B, BBS1, GOLPH3L, PSMB5, KIF3B, STK32C, CTSK, CACNA1D, STAG1, TARS2, PELI3, TCAIM, KANSL1, CTSS, USP3, CRHR1, PPP2R3A, GLRA2, CD2BP2, GPC5, TBC1D10B, REEP3, METTL21A, MAPK3, MOSPD2, NCK1, PLAGL2, TRMO, CSMD2, ZNF462, ORC5, GBE1, RBM14-RBM4, RPRD2, FANCL, LRP5, MYL11, SLC6A13, SPPL2C, SLC35G2, EXT1, ASPHD1, CTSF, CHRM3, CERS2, TM9SF4, ESRRG, NTM, ZFAND3, DPP3, CIART, NGEF, ZNF48, GPM6A, AJUBA, PPP1CB, C14orf93, ARNT, EIF4E3, PTPRF, PTMS, RBM23, ASXL1, BEST2, CCSER1, FHIT, MCL1, PLEKHM3, MAPT, SPDYA, EIPR1, PTPRD, SETDB1, PARD3B, AKAP10, SND1, CCDC77, ANP32B, ECM1, NOL4L, PRPF3, ARHGAP27, PLEKHM1, PRKAR2B, FOXO3, MSL2, STH, ZNF771, PRMT5
Column: 41562_2022_1359_MOESM3_ESM.xlsx-Supplementary_Table_4-Supplementary_Table_4_Gene-based_analysis_MAGMA_of_associations_with_beat_synchronization; 41562_2022_1359_MOESM3_ESM.xlsx-Supplementary_Table_4-Unnamed_9
Caption: We then validated self-reported beat synchronization phenotype (N = **1**)  Supplementary Tables 1–19

Genes (29): SYT4, DUSP1, MAPK10, SNCA, NTRK2, FOXP2, UBE2D3, EGR1, PCDH7, FOS, GATA2, PKIA, NUDT9, DOP1B, UGT8, IRS2, BDNF, DRD1, NR4A3, PHIP, PNISR, ARC, FAM13A, MTMR2, TET2, NR4A2, ARHGAP24, GRIN2B, DUSP5
Column: 41562_2022_1359_MOESM3_ESM.xlsx-Supplementary_Table_5-Supplementary_Table_5_P-values_from_our_gene-based_MAGMA_analyses_for_genes_that_have_been_previously_implicated_in_musicality_studies; 41562_2022_1359_MOESM3_ESM.xlsx-Supplementary_Table_5-Unnamed_2
Caption: We then validated self-reported beat synchronization phenotype (N = **1**)  Supplementary Tables 1–19

Genes (26): CCSER1, FOXO6, AKAP6, EIPR1, PTPRG, MEF2C, CDH12, NLK, GBE1, PEBP4, PLEKHM3, PICALM, MAGI2, EPHA3, WSCD2, ORC5, LSAMP, JAKMIP1, ZNF462, ADCY2, EPC1, DPYD, TNPO1, CSMD2, FOXO3, GPM6A
Column: 41562_2022_1359_MOESM3_ESM.xlsx-Supplementary_Table_15-Unnamed_14
Caption: We then validated self-reported beat synchronization phenotype (N = **1**)  Supplementary Tables 1–19

Paper: PMC9489530
